Paper: PMC6347614
Gene lists read by software from the paper's tables and supplementary files (Rummagene). Names were converted to human gene symbols, whatever the organism studied; row order is not kept.

Column: 41467_2018_8182_MOESM10_ESM.xls-PA-GeneName
Caption: cause MMAF and have suggested that MMAF is a disorder with an autosomal-recessive inheritance pattern5,8,**1**  Supplementary Data 1
Genes (422): AAK1, ABCA4, ACAN, ACAP3, ACSM2A, ADAMTS14, ADAMTS20, ADARB1, ADGRL4, ADNP2, AHNAK2, AIFM3, AKR1C3, ALG1, ALG3, ALKBH4, ANKRD36, ANKRD36B, ANP32A, AP4E1, APH1B, ARHGAP44, ARHGEF12, ARHGEF16, ARRDC1, ASNS, ATAD2, ATAD3B, ATF7IP, ATG16L2, ATXN1, ATXN7L1, AURKAIP1, AXDND1, AZGP1, BAIAP2L1, BDKRB1, BIRC5, BPIFC, BRIP1, BRPF3, BTN3A2, BTNL8, C17orf75, C1R, C2CD2L, C3orf38, CA10, CACNB2, CALCOCO2, CAPN8, CAPN9, CARS2, CATSPER1, CATSPERB, CCDC149, CCDC70, CCDC88A, CCDC90B, CD96, CDC27, CDK11B, CELF2, CEP162, CFAP65, CHEK2, CHRNA2, CLIC5, CLIP4, CLMN, CNGB1, CNOT12, COL6A2, COL6A5, CPTP, CR1, CRB1, CRISP1, CROT, CRY2, CSMD1, CTNNA2, CTNND1, CYP21A2, DAAM2, DDX11, DDX24, DDX6, DGKE, DHRS12, DIP2A, DIPK1B, DIS3L2, DLX4, DNAAF1, DNAJC19, DNAJC4, DPT, DPYSL2, DSG2, DSPP, EDDM3B, EFS, EMC1, EML6, ENDOD1, ENPP2, EPB41L2, F10, F11R, FAM110C, FAM13B, FAM185A, FAM186A, FAM186B, FANCD2, FARP1, FBXO33, FBXO47, FCGR2B, FKBP10, FLG, FLII, FLYWCH1, FNBP4, FOLR3, FRG2B, FRG2C, FUS, FYCO1, FZD2, GALNT8, GAPVD1, GBE1, GCC2, GGTLC2, GLO1, GLRX5, GLYATL1, GNAQ, GNPDA1, GOLGA8A, GRAMD1C, GRHL3, GRID1, GTPBP1, GXYLT1, HAVCR1, HERC2, HLA-DRB5, HNRNPCL1, HSF1, HSF5, HTR3D, IFNGR1, IFTAP, IGFBP5, IGFN1, IGSF3, IL17RA, IMPG1, INTS15, INTS6, INVS, IPO9, ITFG2, ITPKB, IZUMO1R, JAML, JRK, KAT2A, KCNK2, KCNMA1, KCNT1, KDM4E, KIAA1958, KIF21B, KIF26B, KLRC1, KMT2C, KMT5A, KNL1, KRT85, KRTAP1-5, KRTAP10-1, KRTAP10-11, KRTAP10-4, KRTAP5-4, KRTAP9-4, LAMA1, LAMB1, LAMB3, LAMP1, LGALS9B, LGR6, LIG3, LRIG1, LRRC32, LSP1, MACC1, MAGEL2, MAP1LC3B, MAP3K4, MAP3K6, MAPDA, MAPKBP1, MAST1, MATCAP2, MBD3L1, MCF2L, MEGF6, MFGE8, MIA3, MICAL2, MICALL1, MNS1, MOGAT3, MPHOSPH6, MRPL53, MT1F, MTBP, MTRR, MUC16, MUC4, MUC5B, MUC6, MVD, MYBPC3, MYO1D, MYO5B, MYO7A, MYO7B, NACC1, NBPF1, NBPF14, NBPF15, NBPF20, NBPF9, NCAM1, NDUFA10, NDUFA5, NDUFAF6, NETO1, NFATC1, NHERF4, NLRX1, NPEPPS, NR2E3, NTRK1, NUP153, NUP160, NUSAP1, NUTM2A, OBSCN, ODAD2, OLFML1, OR10G8, OR1L4, OR2AK2, OR2M7, OR2T3, OR2T8, OR5H1, OR5H14, OR6Q1, PAMR1, PAWR, PCDHA10, PCDHA12, PCDHAC2, PCDHB11, PCDHGB6, PCLO, PCNX3, PGPEP1L, PHF3, PIEZO1, PIK3AP1, PITRM1, PKHD1L1, PKN2, PLA2G4D, PLCB2, PLEKHA7, PLEKHG4B, PLEKHM3, PLGRKT, POLR3C, POTEG, POU4F1, PRB1, PRB2, PRB4, PRG3, PROC, PRSS3, PSAP, PSEN2, PSG7, PSG9, PSMD4, PTPRJ, PYGL, RAB5C, RAD51C, RARA, RARS1, RBM23, RBMXL1, RCBTB1, RDH5, RESP18, RGMA, RIBC2, RMP64, RNF170, RNF187, ROBO1, ROBO2, ROS1, RPGRIP1, RPL27A, RRP1, RSPH10B2, SCRIB, SCUBE3, SERINC4, SERPINB3, SETD3, SETX, SGSH, SH3RF2, SH3RF3, SHARPIN, SIK3, SLC16A3, SLC22A9, SLC25A1, SLC25A48, SLC2A13, SLC30A8, SLC38A8, SLC5A12, SLC66A2, SLC6A19, SLC9B1, SLCO6A1, SLFN14, SMG8, SNX19, SNX2, SPATA31C1, SPATA46, SPCS2, SPMIP5, SPPL2C, SRCIN1, SRSF5, SSH2, STAG3, STK33, STX18, SULF1, SULT1A2, SYNE3, TANC2, TAS2R30, TBC1D26, TCERG1, TDRD6, TEKT4, TEX15, TGFBR2, THBS1, TIAL1, TMEM150C, TMEM184A, TMEM268, TMPRSS2, TMX2, TNS1, TOP3B, TOX4, TPSB2, TRIM16, TRIM77, TRMT112, TRMU, TRPC1, TRPM2, TTN, TUBA3D, TUBGCP3, TUFT1, TXNDC15, VGLL2, VPS13C, VPS28, VPS39, VWA1, VWA5B2, VWF, WDFY3, WIPI2, WNK1, WNK2, XPO7, ZC3H12C, ZCCHC2, ZDHHC11, ZDHHC5, ZFHX3, ZIC5, ZNF429, ZNF57, ZNF669, ZNF687, ZNF717, ZNF750, ZNF778, ZNF804B, ZNF99

Column: 41467_2018_8182_MOESM10_ESM.xls-PB-GeneName
Caption: cause MMAF and have suggested that MMAF is a disorder with an autosomal-recessive inheritance pattern5,8,**1**  Supplementary Data 1
Genes (49): AKNA, BRWD1, CCDC57, COL1A2, DCBLD1, DNAH17, DNAH5, DNMT3L, ELMO3, GUCY1A1, HEBP1, HOXB4, HOXC10, INCENP, IQSEC1, KIAA1328, KIF18A, KIF1C, KLHL14, LAMA3, MKRN2OS, MOCOS, MUC16, MUC17, MYO10, MYO7B, NAALADL2, NEB, NR1D2, PCNT, PGM1, PHLPP2, RPTOR, SCARA5, SLC22A16, SLC34A3, SLC38A10, SPHK1, ST6GALNAC1, TLK1, TMEM40, TRIM4, TTN, USP20, UTP18, VGLL2, WHRN, WNK1, XIRP2
